Source: Rummagene, which extracts columns of genes from supplementary tables. Genes are given as human symbols even where the study used another organism, and not in the table's order.

Genes (665): FLNA, ARC, PLAG1, PTPN13, DGCR8, KIAA1549, FBXO11, TCF3, PF4, HOXC13, SP6, TCEA1, PDE4D, CHST1, WWP2, CTNND1, FKBP9, KCNJ5, NUTM1, LARP4, CDH1, PRDM2, PRKAR1A, EED, STAT3, JAZF1, CARS1, POU2AF1, CYP2C8, CCNB1IP1, MB21D2, PABPC1, RSPO3, AFF3, STIL, HSP90AB1, MN1, SRC, ASPSCR1, ETV1, MALT1, CCR4, RBM15, SRSF2, MAP2K1, CBLB, MYO5A, LAT, CDK6, CD7, BCL11B, RSF1, ESR1, CD27, DNAJB1, ATP1A1, F12, ERBB4, BRIP1, ELK4, RGS7, WDCP, CANT1, CEP89, EPHA3, HEY1, EBF1, TSC1, FANCC, CDK1, ETV4, BCL2, ARNT, GPC3, FAM47C, NRG1, FOXO4, TRIM2, STAT6, NONO, ARID2, MLLT1, MSH2, NTRK3, SMARCB1, FAM135B, MEN1, NCOA2, POLG, TNK1, FBLN2, FOXR1, UBR5, POLQ, MYH11, TRIM33, PTPRB, BCL2L12, LARP4B, PDE4DIP, ZNF384, CTNNA2, CCNB1, BCL6, SBDS, CHST11, EPS15, ALDH2, RARA, PRPF40B, MET, TG, KMT2A, SUZ12, GOPC, IRS4, TRIM24, DICER1, FIP1L1, EXT1, APOB, AFF4, NFKB2, RGPD3, LSM14A, COL3A1, EPAS1, PTCH1, PLCG1, SEPTIN6, EWSR1, PTPN11, FBXW7, CNTNAP2, ARAF, MED12, RD3, DDX5, C3, ZNF2, ZRSR2, EBP, C6, ERC1, TFEB, ARHGAP26, POU5F1, AXIN2, EIF4A2, GLI1, FOXP1, F7, ECT2L, GATA1, SP1, LRP1B, NF1, TFE3, SI, RUNX1T1, MUC1, NUTM2A, JAK1, ACSL6, DNM2, CCDC6, NFIB, ZBTB16, C7, CNOT3, KIF5B, FAM131B, CDC6, CSMD3, FOXO3, ZFHX3, MLLT3, PCBP1, MYB, PPM1D, BCOR, TCF7, NUTM2B, WRN, NCOA1, SP9, BUB1, MLH1, MUTYH, ARHGEF12, CDKN2A, RANBP2, OXR1, CD79B, RLF, PBX1, TNFAIP3, ERCC4, CLTC, GATA3, TBX3, PRDM16, ATRX, EZH2, ETNK1, PRKACA, BAP1, FCRL4, PSD, RECQL4, KDSR, GK, WNK2, SETD2, CBLC, CSF3, PTPN6, DDIT3, CD74, BCR, TF, CDH10, MTOR, TFRC, CP, SMO, F3, IL2, PAX5, MUC4, ARHGAP5, UBP1, CRLF2, TSC2, MECOM, BCL9, MSH6, TBXT, PTPRK, CAMTA1, ELN, TET2, KDM5A, ZNF331, SDHB, ELF3, CRNKL1, STAG2, HOXC11, RPN1, FAH, ANK1, CBL, PAX8, KDR, CALR, PRDM1, AK3, SUFU, CNTRL, AKT2, HLF, BTK, TH, CARD11, ABL1, KAT6B, CIC, LASP1, IK, SSX1, EML4, EXT2, GOLGA5, RET, CTNND2, CA4, CSF1R, NCKIPSD, BCL11A, KTN1, SDHD, NIN, BMPR1A, CHD7, LRIG3, EGFR, NF2, SND1, NUP98, DCTN1, BIRC6, MED1, ROS1, PMS2, ERCC5, PPARG, RCC2, RHO, PTK6, PIM1, NTRK1, SALL4, DNMT3A, H3C2, BRD4, PRCC, TMPRSS2, RABEP1, LHFPL6, PML, KIT, HNRNPA2B1, FES, ERCC3, DDX10, HNF1A, HMGA1, SLC34A2, RP1, SFRP4, FLI1, STK11, SETBP1, FAT4, PRKCB, HLA-A, RB1, MITF, PDGFRB, RAD21, CDX2, F5, GNAS, DEK, GAS7, PDCD1, KDM5C, ASXL1, DDX3X, AKT3, TGFBR2, PIK3R1, TCF7L2, RNF43, DDX6, CUX1, RBM10, ACVR2A, ATP2B3, GRIN2A, WWTR1, ZNF479, EP300, SLC45A3, TNN, FEN1, GMPS, CSF1, CACNA1D, HOXD13, AFF1, RECQL, TBP, VAV1, SMAD2, JUN, TK1, SYK, TRIM27, SDHA, MTA1, IL6ST, TOP1, SOX2, IST1, RAC1, RALGDS, BRCA1, DCAF12, LRP1, HOOK3, LZTR1, TRIP11, SHTN1, DAXX, MTCP1, ROBO2, STRN, PPP6C, CTNNB1, CRTC3, CCNC, LMO2, CRTC1, PIK3CB, ACVR1, CLP1, CREBBP, SMARCA4, CBFA2T3, UTY, WT1, FST, HIP1, KMT2D, FANCF, BRD3, SRGAP3, HOXA1, PHOX2B, TBL1X, MUC16, BCL9L, AIP, NBEA, PTEN, ITK, TAL1, CHD2, DROSHA, ARID1A, BUB1B, IL7R, BTG1, TNFRSF14, MSN, CASP8, BCLAF1, MYCN, FLT4, KLK2, PTPRC, CDKN2C, JAK2, LPP, PER1, FNBP1, ALK, ZEB1, CSF3R, ZNF429, CER1, CDH17, SPOP, ERCC2, RAD51B, C5, NUP214, TSHR, ETV5, LCP1, TERT, LEF1, KNSTRN, CYLD, NSD2, MRTFA, CHD4, MYH9, ZNF19, KNL1, SPEN, DCT, PPP2R1A, MAML2, ATR, STAT5B, FANCD2, IKBKB, SMC1A, AKT1, CR1, PCM1, HR, ZNF521, AMER1, MGA, BMP5, TAF15, BCL7A, P2RY8, NCOR2, FAT1, CREB1, NAB2, CTCF, SF3B1, PALB2, FGFR3, STAG1, EGF, KLF4, KL, MYH1, CDH11, HIF1A, COL2A1, KMT2C, GNAQ, AKAP9, ATM, FCGR2B, CLTCL1, KEAP1, MAF, HOXA11, APOBEC3B, NFE2, FOXA1, LSM1, HOXA13, HSP90AA1, ARID1B, POLE, PDGFRA, CHEK2, MAFB, ABI1, CYSLTR2, TAT, MAP3K1, DDX1, OTC, ARHGEF1, NSD1, PPFIBP1, FANCG, F2, PAX3, PRF1, ITGAV, EZR, PBRM1, ELL, EIF3E, NR4A3, KDM6A, BCL10, TRAF7, POLD1, GPHN, PRRX1, MAP2, MDM4, MAP3K13, TEC, THRA, USP8, APC, POT1, FGFR1, THRAP3, COL1A1, FGFR4, ETV6, ERBB3, NFKBIE, SMAD3, ACKR3, WAS, MPL, ZNF3, SS18, MYD88, TP53, RIN2, AMT, PRPF4, DDR2, MYC, PTPRT, BARD1, CIITA, NOTCH2, MAP2K2, NFATC2, LMNA, ZCCHC8, HIC2, SKI, PWWP2A, USP6, CXCR4, MLLT10, FOXO1, JAK3, FUS, RUNX1, ABL2, NCOA4, PICALM, NUMA1, TNC, FAS, AFDN, IRF4, BIRC3, AXIN1, TRIM3, TPR, TCF12, TET1, RNF213, CUL3, PC, SS18L1, SF1, PARG, FAT3, GATA2, AK2, ERG, ATIC, KAT6A, SIRPA, ASXL2, NSD3, PREX2, TRRAP, CDK12, TFG, ZNRF3, FLT3, PAX7, TAF1, CLIP1, ID1, TBL1XR1, BLM, XPC, ZMYM3, SEPTIN9, MLLT6, FLCN, SPECC1, DCAF12L2, AR, RAP1GDS1, FANCA, A1CF, CCND1, IKZF1, BRCA2, NOTCH1, SP8, MMUT, TP63, ERBB2, IDH1, GC, IL21R, FGFR2, BCORL1, EPHA7, SH3GL1, MYOD1, SGK1, FHIT, NBN, CREB3L1, GRM3, NCOR1, DCC, ELF4
Column: 41525_2021_229_MOESM2_ESM.xlsx-Supplementary_Data_1g-Unnamed_18
Caption: Table **1**  Supplementary Data 1

Genes (821): NAB2, OLIG2, HIP1, EN1, PPP6C, BRD3, ATR, NUTM2A, DRG1, CRTC1, MSN, TGFBR2, RPL5, SP8, TBL1X, FAM135B, PF4, ACSL3, MAX, MLH1, SMO, P2RY8, CCND2, CYSLTR2, CRLF2, PTEN, LARP4, ASPSCR1, IL21R, FGFR2, PABPC1, ARNT, C3, SH3GL1, MAML2, NDRG1, RHOA, TRRAP, YOD1, PRPF4, NIN, PALB2, PLCG1, JAK3, RDM1, NTRK3, TNF, JAK1, F2, ISX, HOOK3, FUS, SKI, CIITA, C2, ZNF2, REL, FLNA, BRAF, PAX7, KAT6B, AMT, KDR, FNBP1, CUL3, CARD11, BTG1, SMAD3, CREBBP, IDH1, FBL, ERG, TAF1, KLF4, RNF213, LIF, CSF1, SMARCA4, KNSTRN, GK, LMNA, EBF1, MAPK1, IL6ST, MSH2, SMARCB1, TEC, TCF7L2, LASP1, EIF1AX, LEF1, CLTCL1, ARID1A, STK11, ITGAV, DCC, CCNE1, AK1, BRD4, ELL, CREB3L2, CCDC6, RECQL4, CCNC, KMT2C, SUFU, PRF1, RD3, DCTN1, CDKN1B, ZBTB16, TAL1, NTRK1, MLLT11, CEP89, MAP3K13, MUC16, CCNB1, RUNX1T1, PER1, F7, C5, TSC1, YWHAE, CCR4, ERCC5, MLLT1, MYOD1, HERPUD1, AIP, ZNF384, SP1, B2M, SDC4, EWSR1, BIRC6, MT2A, NBEA, STAT6, CCND1, IK, PAX3, PTK6, EPHA3, BAP1, ARHGEF12, ATP2B3, RNF2, MPL, ARC, SDHC, IL7, LPP, SND1, TET1, SLC34A2, SMARCE1, CEBPA, CTNNA2, AMER1, POU5F1, PRKACA, BCL10, ETV1, COX6C, PTPN11, ZMYM3, MAFB, MDM2, RAN, PTPRB, LZTR1, DAXX, UTY, LAT, JAZF1, TFE3, EZR, GRIN2A, RBM15, THRAP3, FANCA, TP63, AFF1, CLIP1, CIC, C7, MED1, GLI1, SSX1, TF, BLM, FOXR1, SRSF3, HOXC13, GNA11, TNC, MED12, FIP1L1, KTN1, BCL11A, ERBB2, APOBEC3B, DNMT3A, FOXL2, MYB, DNM2, ASXL2, WT1, MRTFA, ABI1, SFRP4, WAS, BMPR1A, CLP1, ELK4, LARP4B, CHD7, PRDM16, FANCC, CSF3R, MYO5A, SH2B3, RIN2, CBLC, CRTC3, LRP1B, KLF6, DDX5, RBM10, HMGA2, CER1, ALK, NFE2L2, FBLN2, AK3, PRDM2, APOB, FAS, CSF1R, LCK, CD209, OMD, MYH9, H4C9, PDGFB, CANT1, PRKAR1A, CP, TNK1, SPECC1, FAH, NRG1, RARA, PARG, DCAF12, CDH11, PML, NUTM1, GATA1, SPEN, ARHGAP26, SALL4, EPS15, CTNND2, ITK, SPOP, MLLT3, TRIM24, JUN, FCGR2B, CA4, RSF1, CEP43, SRGAP3, SIRPA, HR, PAFAH1B2, TMPRSS2, ETV4, DDX6, CD7, FKBP9, SOCS1, CNOT3, ACVR1, PRKCB, RPN1, EPAS1, CXCR4, MYH1, EGFR, TAF15, XPA, CACNA1D, AKT3, NFATC2, CALR, TMEM127, FANCF, PBRM1, PSIP1, TCF7, RSPO3, ERBB3, NPM1, ASXL1, CSF3, COL1A1, RECQL, MB, PTPRT, PHF6, RUNX1, MUC1, PTPN6, EIF4A2, NFIB, RAD51B, PPFIBP1, IKBKB, NT5C2, NCOA1, SMC1A, H3C2, SUZ12, WWP2, MTOR, GC, TET2, DCAF12L2, NFE2, IL7R, KDSR, OXR1, CR1, LRP1, COA1, PAX5, NSD2, MN1, ACSL6, FH, LIFR, ARHGEF1, NACA, CHEK2, RMI2, CHIC2, UBP1, ETNK1, CBLB, QKI, NOTCH2, ATM, SDHA, TNN, ID3, MET, CARS1, TBX3, GATA2, NR4A3, NUP98, PRRX1, DROSHA, CHST1, EXT2, CDK4, RP1, ZNF3, PWWP2A, ELN, MGA, BMP5, CTNNB1, WIF1, ZFHX3, AKT1, VHL, SDHB, HMGA1, MYCN, PIK3CB, RAP1GDS1, POLQ, GPC3, AXIN1, TNFRSF14, ZCCHC8, TNFRSF17, MNX1, CYLD, KDM5A, PDCD1, BARD1, CCND3, SETD2, CA2, CDK1, PLAG1, MTA1, CREB3, COL3A1, BCL9L, PDE4DIP, MLLT6, CNTRL, DDR2, CDK6, ROBO2, BCOR, PDE4D, CD28, SBDS, PTPRC, MEN1, HSP90AA1, TLX1, JAK2, ID1, SETBP1, CDKN2A, SF3B1, SET, TENT5C, PRCC, CBL, MSI2, ACKR3, MUTYH, HMGN2, ERCC3, EPHA7, THRA, EP300, NF2, TCP1, SF1, AFF3, RGS7, KRAS, CD79B, MAP2K2, PREX2, ZNF429, BCLAF1, ERBB4, CHST11, CD74, C6, BTK, ALB, AKAP9, FBXW7, RPL10, GMPS, NONO, ZBTB1, CDKN1A, FAT3, LYL1, KAT7, TAL2, CNBD1, SSX2, ABL1, RAF1, MSH6, ARHGAP5, DICER1, ATF1, SEPTIN5, PCM1, SLC45A3, NOTCH1, FLCN, PTPN1, POT1, BUB1, BCL3, PMS1, ARID1B, DNAJB1, CDH10, BRIP1, HOXD11, KEAP1, ERC1, SMAD2, USP6, DCD, STIL, NKX2-1, WNK2, PTPN13, ARID2, PDCD1LG2, UBR5, RANBP2, FGFR3, BIRC3, TH, TBP, DCT, PIERCE2, TAT, ZNF479, NCOR2, USP8, TPM4, POU2AF1, CDX2, CBFB, EZH2, MB21D2, COL2A1, F12, PTCH1, PTPRK, BCL7A, MAP3K1, AFDN, TCL1A, MTCP1, EBP, SHTN1, PIK3R1, PICALM, LRIG3, RAD21, TFEB, TK1, IKZF1, NSD3, TCEA1, LCP1, SMARCD1, ID2, TFG, DGCR8, ATRX, DDX1, POLE, PMS2, LHFPL6, HRAS, ZRSR2, CA1, SEPTIN6, EIF3E, PIM1, VTI1A, MYCL, BRCA2, BCL2, FLI1, HOXC11, ZEB1, DDX10, TOP1, CREB3L1, HOXA1, GATA3, RPL22, FUBP1, CS, STAG2, RLF, CNBP, ELF4, IDH2, MYD88, SI, TNFAIP3, CDKN2C, CLTC, CD79A, IL6, BRCA1, RCC2, TFPT, FGFR1, PIK3CA, RHO, H3-3B, SMAD4, FHIT, CDC7, HOXA13, PSD, HIC2, GOLGA5, CHD2, NUP214, LSM1, TRIM3, MLF1, ELF3, ZNF19, FAT1, BCL11B, IST1, KAT6A, CSMD3, SOX2, S100A7, MAL, PDGFRB, KCNJ5, HLF, ETV6, APC, SDHD, FLT3, HOXD13, DUX4, LSM14A, H3-3A, PCBP1, OTC, ERCC4, NCOA4, CRNKL1, FANCG, RGPD3, CBFA2T3, TG, PHOX2B, ZNF331, BCORL1, RB1, BCR, DEK, NUTM2B, MAF, STAT5B, FOXO3, ABL2, DDB2, TCF12, CASP8, MMUT, TCF3, NSD1, TBXT, MUC4, KDM5C, FBXO11, RCE1, RALGDS, KMT2D, FOXO4, BCL9, TRIP11, MLLT10, KDM6A, RAD51, CTCF, FANCE, F5, GNAQ, SP6, AFF4, AK2, EML4, A1CF, NF1, CCNB1IP1, ZNF521, NUMA1, TRIM2, MALT1, CDC73, NCKIPSD, XPO1, HIF1A, TSC2, RET, BCL2L12, BCL6, MDM4, ATIC, KIF5B, WRN, STAT3, AXIN2, PRPF40B, EIF1, AKT2, IRS4, HOXA9, PPP2R1A, HSP90AB1, ECT2, NCOA2, ACVR2A, MAP2K1, NRAS, NTHL1, HNRNPA2B1, TERT, TPM3, WWTR1, KNL1, SRC, HOXA11, TFRC, TP53, ATP1A1, BUB1B, ERCC2, FANCD2, FAM47C, HNF1A, U2AF1, CDK12, FAT4, IRF4, SFPQ, RHOH, MYC, CUX1, EXT1, KMT2A, POLD1, FOXP1, TPR, CHCHD7, MAP2K4, NCOR1, NBN, CYP2C8, CDH17, HLA-A, NFKB2, LMO2, SSX4, PRDM1, TRIM27, VAV1, GNAS, GOPC, PDC, RAC1, RABEP1, MAP2, ECT2L, SYK, CREB1, AR, CDH1, CTNND1, EGF, TSHR, CAMTA1, STRN, CCR7, DDX3X, NT5C, STAG1, FOXA1, MECOM, CD274, RSPO2, FAM131B, GAS7, FCRL4, SGK1, CHD4, CD2, KL, ROS1, KIAA1549, ARAF, TRAF7, ZNRF3, XPC, PPM1D, HEY1, FGFR4, FLT4, HOXD1, EED, LMO1, SS18, SP9, FST, MITF, WDCP, ESR1, GRM3, ALDH2, RNF43, SEPTIN9, ETV5, CNTNAP2, ANK1, CDC6, NFKBIE, POLG, TBL1XR1, PAX8, CD27, SS18L1, PC, MYH11, F3, GPHN, PDGFRA, FIBP, IL2, KIT, RNF4, FEN1, FES, PPARG, TRIM33, KLK2, FOXO1, PBX1
Column: 41525_2021_229_MOESM2_ESM.xlsx-Supplementary_Data_1h-Unnamed_3
Caption: Table **1**  Supplementary Data 1

Genes (788): PBRM1, ARID1A, FES, KDM5C, MAPK1, ABL1, SH2B3, CREB3L1, TCF3, PTPRB, AKT2, PAX7, MYOD1, TH, PRCC, CARS1, LAT, SRSF2, KMT2C, ELF3, GOPC, SF3B1, TBL1X, CCR7, MAML2, CHEK2, PCBP1, CD28, AXIN1, IL21R, RPL10, DGCR8, CDK6, EED, JAK2, HOXD11, BMPR1A, DDX1, EIF4A2, DCT, YOD1, IRS4, SEPTIN9, ATF1, ATRX, BRAF, CTNND2, FOXO1, FGFR3, MLLT10, WAS, EGFR, CSF3R, FOXP1, TFRC, TAF1, MRTFA, PTPRC, PRPF40B, FAT3, ITGAV, CLIP1, NRAS, DROSHA, TNC, FLCN, CANT1, CYP2C8, AXIN2, FAM47C, ACSL3, HIF1A, KNSTRN, CCNB1IP1, PPFIBP1, ALB, EPAS1, FH, GLI1, LPP, CNBD1, RET, PTPN11, TRIM3, SLC45A3, CYLD, ACVR2A, STK11, PML, SOCS1, SI, MAP3K1, B2M, TRIM27, XPC, PTK6, MYH1, PRDM1, PF4, BLM, DDIT3, MED1, SUFU, HOXA9, CDKN1A, TNFAIP3, APC, DDR2, CS, HOXA13, POU5F1, FOXA1, SSX1, ASXL2, ERBB3, BUB1, SIRPA, NCOA2, PTPN13, SPEN, TSC2, EZH2, CSMD3, FOXL2, GNAQ, SRSF3, KDR, SP9, DRG1, F12, RAF1, ZCCHC8, RABEP1, MTA1, SS18, KAT6B, TBXT, ALDH2, XPA, KAT7, NCOA4, RAD21, HSP90AB1, PPP2R1A, EML4, WWP2, PER1, MNX1, FOXR1, LMNA, TFG, KLK2, PDC, FAT1, SFPQ, HOXA11, ARHGEF1, SEPTIN6, NBEA, BMP5, BRIP1, TCP1, NONO, CDC6, GK, KDM6A, TMEM127, SS18L1, HIP1, POU2AF1, ARHGAP26, FKBP9, IK, WNK2, ATIC, MUC16, HLA-A, C3, NR4A3, PMS2, CRTC1, COX6C, TCEA1, CTNNA2, CD2, PTPRK, RB1, FBLN2, CHD2, SKI, RAC1, CBLB, BUB1B, STAG1, NOTCH2, SSX4, BCL6, ZNF521, RHOH, ELF4, VAV1, IDH2, TET2, MAP2K1, JAK3, STAT6, REL, PRKAR1A, RDM1, TENT5C, ISX, AKT3, NF1, CP, STAT5B, MGA, FAH, CYSLTR2, AFF1, CEP43, MSH6, YWHAE, CDX2, OXR1, DCAF12, CHST11, RECQL, FGFR1, AFF3, CBFA2T3, CRTC3, BCL11A, DDX3X, RPL22, FBL, NUTM2A, CDKN2C, EIF3E, CIITA, KEAP1, TEC, WWTR1, CCND3, EN1, BCORL1, EZR, TRRAP, WDCP, GOLGA5, SPECC1, NUMA1, GPC3, SMARCE1, POT1, FANCF, TF, S100A7, EBF1, CHST1, KRAS, C2, THRAP3, CDH10, CDC73, NUP214, TP53, RMI2, NTRK1, CRLF2, TRIM2, PTCH1, ARID2, FLI1, RSPO3, ELN, RNF2, MMUT, MALT1, NACA, PDE4D, SETD2, HOXC13, BCR, KLF6, IL2, MN1, ERCC2, BCL2L12, PPARG, RNF213, RPN1, FANCE, NFIB, IL7, RHOA, ECT2, TG, SHTN1, BCL7A, TRIP11, HERPUD1, KDSR, ABL2, BCL9L, TSHR, OMD, DEK, KIF5B, PBX1, SMAD3, ARID1B, GRM3, CDH11, SRGAP3, ELK4, ZNF429, MDM2, FGFR2, MLLT6, ETV6, GNA11, ERG, STRN, ERCC3, BCL3, CDH17, CREB3, KDM5A, KL, AMER1, TBP, TAT, COA4, SP6, PAFAH1B2, WT1, RUNX1T1, PIK3R1, SFRP4, DDX5, AMT, IL6ST, TPM4, LRP1B, CCND2, ID3, PCM1, LRP1, BIRC3, MB21D2, SP1, DNAJB1, KLF4, TNFRSF14, ROBO2, FAM135B, NRG1, CBFB, SH3GL1, RAN, ARAF, HNRNPA2B1, GATA2, CIC, TRIM33, TBX3, F5, EPS15, TRIM24, COA1, CD7, CNBP, NUTM1, NOTCH1, RUNX1, PAX5, MYH11, CASP8, FLT4, TRAF7, PTPN1, GATA3, RAD51B, CHD7, NSD2, ELL, CUL3, HRAS, BCOR, GATA1, CALR, PRKCB, FOXO3, MEN1, PSD, NCOR2, LZTR1, DNMT3A, CCNE1, CCNB1, NF2, UTY, A1CF, FAT4, BCL9, ETV1, GMPS, LHFPL6, DCAF12L2, TGFBR2, GAS7, PRF1, DNM2, VHL, POLD1, ERCC5, BRCA2, BCLAF1, DAXX, PIM1, MYB, STIL, KIAA1549, HEY1, HOOK3, KIT, LCK, ZNF3, TMPRSS2, UBR5, PALB2, RP1, SMAD2, NTRK3, CDK1, NFE2, SMARCB1, EXT1, CDK12, HOXD13, PRRX1, LRIG3, HIC2, FLT3, CCND1, EPHA3, RECQL4, EPHA7, RCC2, LCP1, RHO, SMARCA4, ZNF19, DCTN1, ACSL6, ASPSCR1, RBM15, ZBTB16, ECT2L, ZNRF3, ZEB1, FBXW7, SLC34A2, TP63, NCOR1, SND1, LASP1, CA4, FAM131B, APOBEC3B, PLCG1, CCDC6, JAZF1, SP8, PDGFB, POLE, CNTRL, CUX1, LYL1, MLLT1, MLF1, BAP1, SBDS, MYC, CTNND1, MSI2, OTC, COL1A1, FCRL4, IKBKB, ARHGAP5, TAL1, NCOA1, EP300, JUN, MDM4, SDHA, PDE4DIP, RNF43, MAFB, TFEB, SEPTIN5, LARP4B, EWSR1, SGK1, ATP1A1, FHIT, ROS1, HNF1A, TOP1, IRF4, MITF, EGF, IL7R, F3, AK3, ALK, RLF, LSM14A, JAK1, CHIC2, CD209, ATM, ZNF384, CA1, SALL4, TCF7L2, RSF1, ERCC4, DICER1, ITK, POLG, PREX2, AK2, MAX, TLX1, EBP, FANCA, NDRG1, TNK1, XPO1, FUBP1, CXCR4, STAT3, NIN, TERT, TPM3, CHD4, EXT2, MYCL, MLH1, PIK3CA, LIF, ABI1, NFKB2, PDCD1, MLLT3, NPM1, H3-3A, WRN, SMAD4, PAX8, UBP1, CNOT3, MAP2K2, TET1, FANCG, CRNKL1, SF1, IST1, MED12, MUTYH, RD3, NT5C, CCR4, TCF12, ZFHX3, MUC4, BCL11B, CEBPA, RSPO2, RARA, FIBP, CREBBP, TFE3, PAX3, AKAP9, ASXL1, PABPC1, TNF, CDKN1B, PRKACA, NKX2-1, AR, PPM1D, BIRC6, TNN, ERBB4, MAP3K13, DDX6, BTK, F2, NT5C2, FIP1L1, FGFR4, DDX10, RANBP2, PSIP1, PDCD1LG2, ETNK1, HOXC11, WIF1, CD27, RALGDS, FLNA, ARHGEF12, ARNT, RBM10, PICALM, MYCN, NTHL1, FANCD2, ACVR1, RGS7, CREB3L2, HOXD1, CNTNAP2, BCL2, RGPD3, IL21, BRCA1, ZNF331, LIFR, FNBP1, PWWP2A, CTCF, PRDM2, NFATC2, CEP89, ZNF479, TSC1, ETV5, PTEN, TBL1XR1, RPL5, PTPN6, ETV4, CARD11, TLX3, RAP1GDS1, POLQ, LEF1, HLF, C6, TPR, AK1, HSP90AA1, KMT2D, TCL1A, H3-3B, MUC1, MAP2K4, ANK1, USP6, SMO, KNL1, NUTM2B, SUZ12, ARC, CDH1, DDB2, CSF1R, C7, LARP4, KAT6A, CBLC, BARD1, PLAG1, GRIN2A, KCNJ5, SPOP, RCE1, PTPRT, FCGR2B, MTOR, FUS, CSF1, PRDM16, PPP6C, TAL2, AIP, TAF15, CBL, NFE2L2, FBXO11, DCC, NSD1, BCL10, SRC, SOX2, CR1, H3C2, HR, CREB1, APOB, BRD4, TFPT, SMARCD1, VTI1A, GC, ERBB2, USP8, MSN, CDC7, STAG2, MET, PDGFRA, MAF, COL2A1, SDC4, ID2, FEN1, EIF1AX, FAS, CTNNB1, SET, NSD3, MECOM, IKZF1, ZNF2, PC, MYH9, SYK, NCKIPSD, KTN1, ZMYM3, SDHB, AFF4, CDK4, ZBTB1, ERC1, PDGFRB, FST, ESR1, FANCC, CER1, GPHN, HOXA1, BCL2L1, IDH1, IL6, CAMTA1, MAP2, GNAS, AFDN, SETBP1, F7, THRA, MPL, SMC1A, KMT2A, P2RY8, CACNA1D, MYO5A, NBN, CLTC, COL3A1, ATP2B3, TCF7, NUP98, MSH2, CD74, ATR, PMS1, C5, BRD3, FOXO4, RIN2, PARG, PHOX2B, ZRSR2, CLTCL1, NFKBIE, AKT1, NAB2, PIK3CB, CDKN2A, MYD88
Column: 41525_2021_229_MOESM2_ESM.xlsx-Supplementary_Data_1h-Unnamed_6
Caption: Table **1**  Supplementary Data 1

Genes (791): PDE4D, AIP, CHCHD7, CCNE1, LZTR1, NUTM1, PDCD1, POLG, CNTRL, CAMTA1, CXCR4, JAK1, DDX6, RHOH, APC, KDR, KDM6A, KTN1, CDKN1B, SYK, NCKIPSD, F12, ZFHX3, MUC16, GC, YWHAE, FBLN2, ARID1B, HNF1A, PTPN6, MYO5A, PREX2, IL21R, CDC6, REL, CSF3, KL, FOXA1, DNM2, PRDM1, TNFRSF14, HMGA2, AXIN2, ELF3, ACSL6, PTK6, KLF6, TERT, MLLT10, TNK1, C5, BCL9, DGCR8, CD7, KRAS, ATF1, CCND3, CD274, IL2, TF, SDHD, SFRP4, NRAS, ACVR1, PIM1, KAT6B, FNBP1, POT1, IK, ZRSR2, HOXD13, CD74, AFF4, USP6, RAC1, SP8, TCEA1, FIP1L1, COL1A1, WDCP, CDK12, NCOA1, FLI1, CNTNAP2, EXT1, DDX3X, RET, EBP, HOOK3, SMAD3, MUC4, SPOP, TP63, SPECC1, DEK, PSIP1, HOXA11, ARNT, EPHA3, ARHGEF1, FOXO3, FUBP1, GNA11, FIBP, TBX3, VHL, PRRX1, NUP214, POLQ, IKBKB, WIF1, MYB, MLH1, F7, NCOA2, PRKCB, EGF, FANCD2, NCOR2, OTC, CTNND2, CARD11, CDH1, GPHN, TCF12, XPA, ID2, CARS1, TRIM2, BMP5, STAG1, MTOR, GATA2, PMS2, NOTCH2, CCR7, CDK6, RECQL, BUB1, NDRG1, EP300, TEC, SUZ12, BCL6, ETV1, ZNF521, DAXX, LPP, TBL1X, RGS7, SP1, ZMYM3, MAL, EIF1AX, AK1, ACSL3, RABEP1, DDIT3, CRNKL1, MLLT1, AMT, MITF, FES, RPN1, TFPT, PDGFB, ZNRF3, GNAQ, THRAP3, SUFU, DDR2, TFEB, KAT6A, GOLGA5, PWWP2A, FOXO4, TPM3, MALT1, COL2A1, RNF43, NTHL1, PBRM1, C2, GAS7, AR, CBL, CCDC6, SLC45A3, PTPRK, DROSHA, PDE4DIP, TK1, MTCP1, LCK, CREBBP, PER1, DCAF12, NT5C, FHIT, AK3, RSF1, FOXP1, BCL2L1, PAX7, ERBB2, FGFR3, CSF1R, ALB, CDKN2A, PML, MB21D2, MAP3K13, PPARG, HLF, SS18, KIT, SH2B3, CDH11, DDX5, SI, PIK3R1, PDC, ECT2, MSH6, LEF1, BCOR, LSM14A, PTPN1, CUX1, PRPF40B, STAG2, BRCA2, ELK4, TRIP11, LRIG3, PPP6C, PF4, JAK2, PALB2, PMS1, TNN, MET, HIF1A, MLF1, SDHA, RB1, FAH, LHFPL6, PIK3CA, NR4A3, BCLAF1, TFG, CD2, CHD2, ETV6, SDHC, BCL2, XPO1, KCNJ5, BARD1, MMUT, CLTC, ALK, BCL7A, HNRNPA2B1, RMI2, PTCH1, AFF3, CDK4, ERBB4, SALL4, TRIM3, EED, CTNNB1, CD28, PTPRT, RHO, FANCG, HERPUD1, CDC73, LRP1, PLAG1, MAP2K4, PRCC, NUP98, GLI1, TRIM33, HEY1, SDHB, PLCG1, RALGDS, PRKACA, SETBP1, CIITA, AFF1, STK11, FBL, PTPN13, TPM4, A1CF, PBX1, SSX2, KNSTRN, LASP1, CYLD, ETV4, IDH1, GNAS, NFIB, ABI1, PIERCE2, OXR1, FOXR1, FAT3, SH3GL1, FCGR2B, PRPF4, NUTM2A, C6, CHST1, CP, MYH9, RBM15, RPL10, ZNF19, TCF3, CDH17, ROBO2, PDCD1LG2, MEN1, FBXW7, IL6ST, RARA, NF1, PABPC1, ZBTB1, ARHGEF12, TRRAP, APOBEC3B, NONO, TPR, CREB1, RD3, CLTCL1, ZNF429, NUTM2B, PICALM, ATP2B3, ABL1, TCF7L2, ARHGAP26, TAF15, CREB3, FCRL4, P2RY8, RP1, PDGFRA, CLIP1, S100A7, SMARCE1, CR1, EIF3E, BCL9L, WRN, CBFB, MDM2, PTEN, BMPR1A, ERCC2, PHOX2B, SIRPA, MUC1, C7, POLE, SEPTIN6, TOP1, NFKB2, TGFBR2, TFRC, FGFR2, CA1, WT1, PPP2R1A, RDM1, GRM3, NIN, RANBP2, TAT, H3-3B, CBLB, LYL1, CYP2C8, SDC4, BCR, LIFR, NSD1, KDM5A, AKAP9, NFATC2, BCL3, FST, GOPC, XPC, BRAF, H3-3A, GRIN2A, ARID2, EPAS1, NFE2, IL7R, FAT1, PTPRB, GATA1, EWSR1, ALDH2, RAD51B, ERCC5, CREB3L2, SKI, ZEB1, TET1, CA4, GPC3, MLLT3, AKT3, TNF, MED1, LMO2, KMT2D, NSD2, TBXT, ATIC, VAV1, MT2A, FLT3, CTNNA2, ARHGAP5, PARG, FGFR1, PHF6, BCL11B, SETD2, COA1, NRG1, SF1, CDX2, TP53, RCE1, IDH2, FLNA, ZNF479, GK, KDM5C, WNK2, CHD7, FANCC, MAP2, CALR, PRKAR1A, CTCF, MRTFA, HR, KDSR, TCF7, RSPO2, ROS1, RHOA, ATR, SMO, LARP4B, SRC, DDX10, CSF1, CDH10, COX6C, FSTL3, SEPTIN9, RAP1GDS1, DCT, ABL2, MSI2, CCND1, RLF, THRA, ELL, FH, CNOT3, EPHA7, CD79B, ZNF331, SP9, KNL1, RPL22, LAT, LCP1, STAT5B, FGFR4, STAT6, SET, NCOR1, CRTC3, AKT1, RAF1, HIP1, ESR1, FEN1, RAN, PDGFRB, SF3B1, FANCA, KAT7, IRF4, BIRC3, ATP1A1, CUL3, ARID1A, ERC1, PAX3, RIN2, PRDM2, ATRX, ERG, SSX4, TCL1A, BAP1, ISX, RAD21, ZBTB16, CSMD3, F3, BCL10, FBXO11, ETV5, SHTN1, POU2AF1, CD209, NF2, TNC, BTG1, SS18L1, CCND2, EGFR, ID3, TAF1, ASPSCR1, HOXA9, STRN, CBFA2T3, GATA3, CACNA1D, STIL, TLX1, BTK, TG, HOXD1, DCD, MDM4, SPEN, RUNX1T1, F5, SEPTIN5, CHST11, FKBP9, FOXO1, KLK2, FAS, TRIM24, MSH2, IL21, CCNB1, RBM10, APOB, MAP2K1, NOTCH1, TBP, SLC34A2, FUS, EZH2, SFPQ, SDHAF2, HSP90AA1, IST1, RPL5, SMAD4, POLD1, MYD88, WWP2, CRTC1, ARAF, NBN, B2M, MECOM, TMPRSS2, PIK3CB, HIC2, BLM, DDB2, IL7, EXT2, LARP4, DCC, PPM1D, JAZF1, SGK1, NUMA1, CHIC2, NFE2L2, F2, ITGAV, JAK3, LMO1, MYOD1, AKT2, U2AF1, DNMT3A, TCP1, TBL1XR1, TSC2, NTRK1, ANK1, TAL1, MGA, CANT1, TRAF7, KIAA1549, MB, SND1, TFE3, BRD3, CREB3L1, DCTN1, CEP43, PTPRC, PRDM16, DNAJB1, MPL, CTNND1, NAB2, MAPK1, EIF4A2, MLLT6, FAT4, CDC7, FLT4, RGPD3, CCNB1IP1, CBLC, CSF3R, DICER1, ACVR2A, C3, CHD4, UBR5, PAX8, AFDN, IKZF1, KMT2C, LRP1B, ETNK1, VTI1A, SMARCD1, BCL11A, MAML2, HOXC11, RNF2, LIF, HOXA13, RUNX1, MUTYH, ASXL2, FANCE, PPFIBP1, CD27, TH, HMGN2, PCM1, BCL2L12, PAFAH1B2, CD79A, BRD4, MTA1, ZNF3, MED12, UBP1, EML4, GMPS, HRAS, EBF1, TET2, USP8, MAX, CCNC, ZNF2, MN1, ID1, LSM1, KEAP1, RNF213, AXIN1, ELN, BUB1B, ASXL1, NACA, MNX1, SMARCB1, NFKBIE, CER1, CDK1, PAX5, CNBD1, KIF5B, UTY, MYC, HLA-A, PC, SMC1A, DDX1, EZR, NT5C2, EPS15, SMAD2, ELF4, BIRC6, RAD51, TSHR, PSD, NPM1, ERCC3, FAM131B, ZCCHC8, PRF1, CASP8, KLF4, BRIP1, ERBB3, CS, SBDS, RCC2, ECT2L, EIF1, POU5F1, NTRK3, NSD3, NCOA4, ATM, DRG1, WAS, MSN, WWTR1, CNBP, FLCN, FAM135B, STAT3, TNFRSF17, ZNF384, HMGA1, MYH1, TRIM27, CEP89, MAP2K2, PTPN11, CDKN1A, CA2, COL3A1, SRSF3, RNF4, NBEA, ERCC4, BRCA1, ITK, MAP3K1, RSPO3, IL6, KMT2A, MYH11, HSP90AB1, ACKR3, HOXA1, CHEK2, CIC, RECQL4, TNFAIP3, BCORL1, LMNA, AK2, SRGAP3, CRLF2, SSX1, SMARCA4, TSC1, QKI
Column: 41525_2021_229_MOESM2_ESM.xlsx-Supplementary_Data_1h-Unnamed_9
Caption: Table **1**  Supplementary Data 1

Genes (612): RALGDS, CSMD3, HIP1, BCL2L12, CHST11, BARD1, PSIP1, SOX2, BTG1, ZNF521, AFF4, THRAP3, ZEB1, PABPC1, HOXA1, PIK3R1, GNAQ, BCL11A, PRRX1, EPHA3, TPM4, BMP5, IKBKB, MLLT11, SMARCE1, RSPO3, DROSHA, ATRX, CTCF, ERC1, PIK3CA, CSF1, CS, HIC2, CHST1, STAG1, ESR1, EZR, MAPK1, CARS1, ACSL6, MAP2K1, PDCD1, TNC, ANK1, EPHA7, F5, GK, AR, HOOK3, HR, BRCA2, NCOA1, MDM2, ERCC2, RGS7, PLAG1, C7, ALK, AK2, TBL1XR1, SDHAF2, GATA3, GNA11, CTNNB1, EZH2, BLM, BRD3, EIF1AX, TMEM127, POU2AF1, MAP3K1, TNFRSF14, TRIM27, IL7R, NAB2, CD7, SND1, AKT1, HOXD11, HLF, RUNX1T1, ID2, FGFR2, RHO, NOTCH2, ZNF331, FANCD2, TBP, DCC, EIF3E, CDC73, HLA-A, XPC, CIITA, MAF, ASPSCR1, ABL1, VTI1A, PRKAR1A, APC, ACVR1, PRPF4, TP63, SGK1, SMAD4, RARA, EML4, NUTM1, LRP1B, SKI, PPP6C, XPO1, ARHGEF12, LASP1, FANCG, PDE4D, MYCN, ETV6, MYH9, KAT7, TRIM2, DNAJB1, CBLB, ARHGAP26, MED1, DICER1, TCP1, FAT4, ERBB3, ROS1, MSN, PARG, FHIT, TAL1, OMD, DDX5, HIF1A, HSP90AB1, NTRK3, PAX8, UBP1, NFIB, SDHC, KLK2, CDH10, KNSTRN, KMT2D, PHF6, RAF1, PSD, SS18, STIL, BCL9, FST, LMO2, CBFA2T3, KRAS, CA4, CARD11, TP53, PDE4DIP, EWSR1, GPC3, CD28, SMO, IRF4, TRIM3, KAT6A, ZNF384, LARP4, CA2, SMAD3, TFE3, EPAS1, PDGFRB, TCF3, SLC34A2, BTK, SIRPA, ZNRF3, SDC4, TAT, TET1, TERT, S100A7, ACKR3, RBM15, SH2B3, CNTRL, AXIN2, FAS, LRP1, JUN, RMI2, ITGAV, CYSLTR2, WT1, MAML2, RIN2, ARHGAP5, CCND3, F3, CACNA1D, NKX2-1, TBL1X, PCM1, HOXA9, TAF15, TLX1, CCR4, GATA2, SUZ12, SP1, TRRAP, JAK2, BCL7A, SOCS1, BCL2L1, SRC, DDX10, ABL2, TCF7L2, BCL10, BCR, ATP2B3, ETNK1, CREB1, NONO, PRKACA, MLH1, FOXO3, BRD4, RBM10, ELF3, ARC, CCDC6, CDKN2A, FLT3, ZFHX3, FCGR2B, CTNNA2, HOXC11, HOXC13, MYOD1, IKZF1, RNF43, ZNF429, PTK6, CCND1, H3-3B, SYK, FOXO4, SMARCB1, PRDM1, SF3B1, ROBO2, BCL9L, HEY1, PBX1, BMPR1A, CD79A, RSPO2, GAS7, JAZF1, SDHB, CCR7, ITK, PDC, LMNA, EGFR, ZNF2, REL, SFPQ, KLF4, EBF1, ARID1A, CNTNAP2, CD27, HMGN2, FLI1, YWHAE, PPP2R1A, MET, GOPC, CYLD, FBXW7, DRG1, UBR5, MYB, CUL3, APOBEC3B, OLIG2, GATA1, KDR, YOD1, DEK, TSC2, RHOH, WWP2, ELL, ATP1A1, MYC, SRSF2, IL21R, HOXA13, CANT1, MB, SMC1A, ARNT, RANBP2, BIRC6, MLLT6, HMGA2, SPECC1, FANCC, LCP1, NUP214, TCF12, FOXO1, FGFR3, RAD21, IL2, FOXA1, MAFB, CDX2, SETD2, C6, RPL10, MAP2, CDK1, CDH11, PRDM16, MAL, FCRL4, BIRC3, BCL11B, TSC1, MAX, NFKBIE, SPEN, RPN1, PRDM2, H3-3A, RABEP1, PDGFRA, SEPTIN6, ZBTB16, RHOA, MUC16, DDIT3, SH3GL1, P2RY8, MLLT1, CEBPA, SP8, TENT5C, ATIC, CDK6, DNMT3A, MNX1, CHD7, ABI1, KAT6B, MYCL, CEP89, CTNND1, PREX2, TMPRSS2, GPHN, KTN1, NR4A3, CNBP, CSF1R, AKAP9, ARID1B, NF2, FUBP1, CXCR4, EP300, CDKN1A, LIF, DDB2, IST1, SMARCD1, AFF1, MECOM, COL1A1, HOXD1, PIM1, TBX3, CBL, STAT5B, SF1, RECQL4, ZCCHC8, TCF7, SPOP, STRN, PTPRC, CD274, ACVR2A, CD79B, MLLT3, THRA, RUNX1, KIT, TGFBR2, FANCA, CAMTA1, LARP4B, DGCR8, HNF1A, IK, STAT3, MUC4, AK3, PHOX2B, NFE2L2, KLF6, CP, A1CF, ERCC5, STAT6, TG, CBFB, FBL, BUB1B, FANCF, NUTM2A, RAC1, PDCD1LG2, DCAF12, FUS, FBLN2, PC, LHFPL6, FOXL2, PCBP1, NOTCH1, TEC, ARID2, MN1, TSHR, SDHD, NBEA, KMT2C, SET, ZMYM3, ZNF3, CRTC1, ERBB4, PER1, SHTN1, LSM14A, TAL2, TBXT, PIK3CB, FLT4, HNRNPA2B1, KDM5C, TCEA1, TF, EED, ASXL2, BUB1, CCNB1, SMAD2, SFRP4, ETV5, CDKN2C, CNOT3, GMPS, PTPN6, MAP2K4, CHD4, HMGA1, LPP, NFATC2, SALL4, CCNC, LSM1, SDHA, PAX5, EPS15, FGFR4, MYO5A, GC, DCTN1, FAM135B, AKT2, CR1, BCL2, NSD1, MAP2K2, RCC2, NPM1, MB21D2, SETBP1, HOXA11, RAN, KMT2A, ASXL1, VHL, PRF1, CD209, TRIM33, POLQ, CHD2, GNAS, TNFRSF17, KDM5A, ISX, MSH6, ID1, RNF4, PPFIBP1, MGA, PTCH1, COA1, CYP2C8, AFF3, LMO1, EBP, TLX3, RET, PTEN, CDKN1B, ELF4, SLC45A3, AXIN1, LIFR, KDM6A, CEP43, PAX3, AKT3, HERPUD1, FAM131B, BRIP1, RNF2, DDX3X, SRGAP3, PDGFB, EIF4A2, NF1, EN1, PTPRB, MALT1, CREBBP, USP6, TNF, CDH1, FNBP1, CUX1, FOXP1, TK1, BCORL1, DAXX, CLTC, SSX1, CHIC2, CREB3L1, CCND2, JAK3, EIF1, TPM3, ARHGEF1, NCOA2, TRIM24, KIAA1549, CTNND2, DCT, CALR, NCKIPSD, DCD, XPA, RB1, FAH, PPM1D, RGPD3, AIP, CSF3R, SRSF3, BRAF, AMER1, PRKCB, MT2A, ETV4, CREB3L2, PTPRT, NFE2, FEN1, ETV1, COL3A1, NT5C, GRM3, MLF1, MAP3K13, TPR, FAT1, IRS4, NCOR1, CLTCL1, NCOR2, EXT1, BCL3, IL6ST, ERG, SEPTIN9, RAP1GDS1, QKI, ELN
Column: 41525_2021_229_MOESM2_ESM.xlsx-Supplementary_Data_1h-Unnamed_12
Caption: Table **1**  Supplementary Data 1

Genes (359): NFE2L2, MUC1, LARP4B, IK, EIF3E, TCP1, FBLN2, RPL5, WNK2, CNTNAP2, NUTM1, UBR5, RPL10, SS18L1, H3C2, MUTYH, SFPQ, FH, GC, PDGFB, LSM14A, CNBD1, PLCG1, FAT3, ZBTB1, USP6, QKI, TH, TFEB, KLK2, LIF, TG, PMS2, NIN, BUB1B, MT3, ID1, CRTC1, PRPF4, FUS, RLF, F7, TPM3, POLD1, STAG2, ARC, CTNNA2, RDM1, TF, CCR7, CARD11, RUNX1, RHO, ECT2, HLA-A, DDX6, KMT2A, LMO1, CIITA, HIC2, IL7R, TBXT, MB, STK11, CEP43, PDGFRA, ATIC, MYH11, FANCD2, TNN, FBL, KTN1, RSPO3, SSX1, SOCS1, CD28, NKX2-1, DUX4, PIK3CB, RIN2, MT2A, LASP1, STRN, UBP1, GRIN2A, HOXA1, RGPD3, WWP2, CALR, HOXA9, AKAP9, NFATC2, CCNC, KRAS, NTRK1, MED1, DAXX, CD209, CUL3, ZNRF3, ZBTB16, PAX3, NUP214, POLQ, RAD21, ROS1, CR1, EXT2, OXR1, HOXA13, HSP90AA1, MUC16, NPM1, MYC, PICALM, SDHC, LAT, SEPTIN6, MLF1, ABI1, SHTN1, CNOT3, ABL1, ANK1, FOXR1, KCNJ5, ARID1B, PTK6, ALB, IKZF1, CA4, RSPO2, IL21, ETV5, CHD2, PAFAH1B2, MAML2, TFRC, PTPN6, HOXD13, ZNF479, ARNT, FOXO4, BCR, MYH1, GAS7, PAX8, IL6, FAT4, FGFR4, AKT1, KAT6B, CLIP1, NUP98, BCL11A, WT1, ATP1A1, YOD1, FAM47C, FLCN, NR4A3, MYOD1, CA2, PRDM16, CCR4, AK2, AXIN1, ELF3, SUFU, KDM5A, DDX5, HRAS, EIF4A2, NFIB, KIT, NTRK3, AK1, RABEP1, ERCC4, H3-3B, DCAF12L2, MLLT6, ZNF384, PCM1, RGS7, RHOA, SKI, AFDN, ISX, SP1, SUZ12, CER1, TEC, DDX1, CDK1, BLM, VAV1, CCND1, CSF3R, GATA1, KLF6, ERCC5, FSTL3, TENT5C, IL2, BCL7A, FNBP1, FGFR2, AFF3, RPN1, ESR1, PPP6C, AXIN2, MAF, SND1, DROSHA, ERBB2, CRLF2, TERT, FAM131B, S100A7, AK3, HR, CDH11, TCF3, CD79B, WWTR1, TAF15, SFRP4, ERG, EIF1, PDCD1LG2, MPL, MYCN, LIFR, MECOM, NCKIPSD, HOXA11, CUX1, KAT6A, MDM4, PBRM1, NSD3, CNTRL, NCOR1, ZNF521, PPP2R1A, SDC4, MNX1, MN1, LZTR1, KMT2D, ERBB4, MITF, ACSL6, COL1A1, TNFRSF17, C3, FANCE, KDM5C, GNAS, ATR, P2RY8, BRAF, BTG1, MDM2, NOTCH2, SP8, BRCA1, CYP2C8, ZNF429, PC, ATM, DNM2, MUC4, CSF3, RCC2, TNF, USP8, CLTC, TNFRSF14, MTCP1, DCT, NUTM2A, PTPRB, CHD7, HMGA2, SETD2, ZNF331, ABL2, BCL2, TPM4, FEV, IRS4, CDKN1A, CBFA2T3, RECQL, CIC, SLC34A2, XPA, POU5F1, CCNB1, PBX1, ZEB1, SGK1, CEP89, NACA, NCOA1, IDH2, PAX7, ACKR3, BUB1, RHOH, PRPF40B, FCGR2B, DRG1, HSP90AB1, FCRL4, EGFR, ARHGEF1, CD74, CA1, PPFIBP1, BCL6, TRIM2, NF1, ACVR1, CDC73, LARP4, BCOR, TRAF7, EZR, LCP1, PRDM1, ZCCHC8, ATP2B3, ERC1, ALK, KDM6A, CYLD, DDX10, NOTCH1, CRTC3, SPECC1, APOBEC3B, SRC, ELL, MLLT1, ETV1, CDKN2A, PDE4D, TAF1, CBLB, MAX, NCOR2, GATA3, DCD, CASP8, RP1
Column: 41525_2021_229_MOESM2_ESM.xlsx-Supplementary_Data_1h-Unnamed_15
Caption: Table **1**  Supplementary Data 1

Paper: PMC8361094 (part 8 of 21)
